Paper: PMC7518384
Gene lists read by software from the paper's tables and supplementary files (Rummagene). Names were converted to human gene symbols, whatever the organism studied; row order is not kept.

Column: fnagi-12-581849.nxml--HS
Caption: the UPRMT-ATF5 axis, an ATFS-1/ATF5 dependent response that is the most characterized UPRMT pathway (**Table 1**)  Mitochondrial UPR regulators and their function in conserved speciesATF5SATB2UBL5ABCB10CLPPTIMM23LONP1HSPD1HSPA9ESR1HTRA2NRF1SIRT3FOXO3SOD1SOD2SETDB1-EHMT1KDM6ABAZ2B
Genes (20): BAZ2B, TIMM23, SIRT3, CLPP, HSPA9, ABCB10, SETDB1, SATB2, NRF1, ATF5, FOXO3, UBL5, HTRA2, EHMT1, LONP1, SOD1, KDM6A, ESR1, HSPD1, SOD2
